Paper: PMC7381958 (part 1 of 3)
Gene lists read by software from the paper's tables and supplementary files (Rummagene). Names were converted to human gene symbols, whatever the organism studied; row order is not kept.

Column: 2430846.f1.xlsx-Table_S1-Unnamed_1
Caption: Supplementary Table 1: Affected genes by shared missense SNPs among all individuals (All_ind), only between Iranian (only_B1B2), only between non-Iranian domestic (only_DC), and only between wild Bactrian camels (only_WC) sets. Supplementary Table 2: Common genes among all individuals (All_ind), only between Iranian (only_B1B2), only between non-319 Iranian domestic (only_DC), and only between wild Bactrian camels (only_WC) sets that were affected by missense SNPs. Supplementary Table 3: Result of GO analysis for affected genes by shared missense SNPs in All_ind, only_B1B2, and only_WC sets. Supplementary Table 4: Functional classification of common SNPs in all Bactrian camels. Supplementary Table 5: Affected genes by fixed SNPs for domestic Bactrian camels. Supplementary Table 6: Result of GO analysis for genes containing fixed SNPs in domestic Bactrian camels  Click here for additional data file
Genes (1794): SWT1 BBS1 PLOD2 CCDC150 NTNG2 FAT3 CCDC122 RSF1 L3MBTL1 TOPAZ1 TAF15 TNXB TGM6 NMI ALPK1 CTDP1 SLC33A2 CKB TBC1D15 TSSK3 NACAD PARK7 YIPF7 SLC15A5 TUB DNAH10 ANKHD1 STXBP3 PLVAP GSDMA DCLRE1C ZNF407 MARK4 GLI1 POMT1 ENPP6 CAP1 SH2D2A USP8 DTHD1 ITCH RPS6KC1 MLH3 PLCXD2 CNTFR NHLRC2 DMXL1 PPP1R13L NUP210L PNPLA8 ALS2 PHTF1 MUCL3 ASB13 NCAPD3 ETV3L CHD9 MILR1 S100A11 PNLIPRP3 DCT SLC35D4 MPO SERPINA12 FBN3 ENPEP CADPS GYS2 TMEM132D ZNF417 SCEL B4GALNT3 TMEM131L SERPINA4 LYST MTCL2 C1R UBXN11 HAUS6 KIF9 GPD1L ANKDD1A SEMA4D IGFN1 RANBP2 SULT6B1 SHANK1 P2RX7 TRPM1 CEP164 MRPS18B TEX38 CNDP2 BPIFB3 RAB11FIP4 LRP6 FYCO1 ALG8 MYO18A WDR54 ELMO3 FOXK1 CDC7 CLMN GAD2 MYH8 ART1 ZHX1 RPAIN CDCA8 DNAAF11 ABCA5 PANX1 CERK CASP8AP2 CABIN1 LRCH4 KRT86 ANKS4B POLQ CUL9 SLC39A14 RECQL5 VAC14 ATP6V1H KLHL33 LRRC34 SPTA1 ZNF207 MYO5C KIN SNAPC3 ZYG11B MAP4 GPR179 SPOCK3 MICALL2 MPZL2 DIP2C ZNF485 LMBRD1 DST METTL2A HTR3E UTP20 ATP10A MTF1 BBS10 NR1D2 GTF3C1 TENM2 NAXD CSGALNACT1 MYO6 NDFIP1 TSPAN1 ATM GDF2 R3HDM4 XBP1 VTA1 LRRC37A NBEAL2 THEMIS ACTL6A OTOGL PYROXD2 EDAR FER1L6 IMPA2 CSMD1 KNOP1 TTPA KDM5A GAREM1 OGFR CIRSR TMEM185B MYO5A TUBGCP6 CNTROB EFR3A FHAD1 CSDE1 TEP1 IVL RNF148 PRKX TDP1 ADAMTS20 ANO10 PLXNB1 SPTB LPIN1 LRP1 SLAMF8 TLCD3B CCDC51 JRKL PEX1 RPS6 TMEM260 XKR5 IFI35 MEX3B SLX4 ANXA10 BTBD7 TMEM239 AVPR2 CYFIP1 PITPNM1 POT1 MBD5 KPNA5 CHTOP USF3 NAA16 CAST GSS PICK1 PRELP GPR171 ADAMTS13 DDIAS DOP1A CDHR2 RPL6 GPD2 GHITM FAM184A SLC6A9 CHD2 PARS2 DIDO1 ARHGAP32 RGS9 LRFN2 CCDC171 TET2 ZBED5 WWP1 COL11A2 RAB37 XRCC4 MACF1 SYT16 ECT2L MIEF2 INVS NLRP1 TGFBRAP1 KL CCSER2 POLR2G PLCB2 ECHS1 ITGA2B SYNE3 GFM1 PTCH2 ITSN2 ALMS1 CEMIP RYR2 IQCJ ARPP21 CASP9 ITGA4 CEP290 SLC2A4 ZNF37A STOX1 FRMPD1 GOT1L1 ZBTB11 SIAH3 ZNF414 ACR F2RL2 SHANK2 EPHX2 HMCN1 DENND3 SPACA1 PADI4 PRKCB ABCF3 LZTS2 SPG11 CNTN4 NEMP2 RPL26 KCTD1 EDRF1 MYO10 HPS1 ABCA10 KCNMB1 DNAH11 NEU3 SLC38A8 COPG1 DNAJC22 GIMAP7 SLC4A10 ZNF12 MRPL37 AKT2 POLE2 CUX2 SMO GLS FAM170B COL6A3 SVEP1 TMT1B FSD2 ZRANB3 PPP1R12B DAPK2 GTSE1 ZNF276 ZNF175 PDZD2 SFXN2 ACAD11 TMIGD2 MYADM PPARD MTHFSD SPNS3 DCDC1 RBM46 CEP250 NAA30 KIF27 SCN3A SEC23B PATL2 PPID NXPE2 CHPF LMF2 PDE7A PRRT3 KRT25 SDCCAG8 FKBP5 HSD17B3 VPS13D BCKDHA BPIFB6 HMCES TCERG1L C1S PLCB4 WBP2NL MED6 FGF1 DNAAF19 CWC27 DOP1B DSN1 LIPE COL4A3 PLEKHA7 SLC45A3 AKAP12 PREX2 NUP205 LIMK1 CFAP97 MACC1 TIAL1 KRT7 SANBR WDHD1 ARMC5 STAM2 RBBP6 ANKRD34B ACAD9 SERPINB13 BAMBI NBAS PADI2 MAMDC2 NPEPPS GPSM2 IGSF5 OXR1 SF3B4 WBP1L ASIP FOXN2 TECR MBNL2 ARL13B MCTP1 HSD17B13 HAUS8 NCKAP5 FYTTD1 GCDH ELFN2 LRRC19 CCNL2 CEP78 ALOX12 VWA5A CARD10 MUC6 KIF18B GALNT15 CDH23 CPPED1 NPAT OTOG HECW2 CDH9 CASP10 VWCE GRIP2 NEURL3 AGBL2 PIK3C2G SHQ1 RANBP10 DSG2 XG NFATC3 ESPL1 PAPSS2 CNGA1 HEG1 ZKSCAN7 ADSS2 DCST1 PEPD KIF21A YTHDC1 ITGA11 ZNF530 WDR76 MAP1A HNRNPUL1 TRIM55 MASP2 SNX5 ESPNL FAM221A PDZD7 TAGAP ORC4 TMEM232 CRYBG3 MUTYH ZFPM1 THSD7A ZSCAN30 SULF2 TMC2 JMJD7 HELZ2 ALPK3 CCDC25 UBXN2A USP54 RP1L1 HIP1 RTEL1 GRM1 ZNF236 COL7A1 CCDC180 TRIP11 MST1 NMRK2 ATG10 KIF2C ITGB8 ARHGAP30 MYH6 ABCB9 KIF20B NDUFA9 TTC14 DNAJC17 TASP1 TDRD6 RHAG CPT2 ECD LGALS12 UGT8 ZNF605 NCAPD2 ASTN1 HGD MRGPRD SORBS1 TRPM4 RUFY4 BCL2L14 DENND4B DDX24 CSK SGCZ STAT5B THADA ZBTB38 ZNF329 YY1AP1 ABCB5 NUP88 KLHL11 NID2 CARS1 SOS2 CENPL PPL MTSS2 ZDHHC6 TCHHL1 AGBL3 ARHGEF15 FABP1 LTBP2 CNTNAP5 ZNF573 SPINK4 ADGRE2 PFKP CTCFL GPR158 CAMTA2 CDHR1 NUP210 KNTC1 TSGA13 VCPIP1 SEC22A ANKRD46 ACCSL CLIC4 RBM6 LRIT3 HELZ ZNF804B YAE1 METTL25B SLC12A6 RORB VWA8 CORO1B PRRC2A GLYATL2 COL5A3 TNFAIP3 LGR5 ATXN10 ZNF215 PADI3 SIN3A RBM44 ESS2 MIMS2 SRRM2 MIDEAS MITD1 EGFL7 PDCD1LG2 ACBD4 FKBP8 KLK15 LAMA5 CFTR KLHL21 CCNB2 M1AP COL15A1 ZNF3 ZNF618 ST18 DNMT1 ABCA13 CEP152 TAF11 KTN1 FGL2 ZNF667 PLXNA2 MBD4 PLOD3 PHOX2B SLC37A1 CFAP92 DDX20 ITGB4 NDUFB3 PIGK CTBP2 MEPCE TEKT4 TMEM201 ORAI1 PRKDC MYH14 CARMIL3 SHMT2 XKR4 THG1L RSPH14 FILIP1 DCPS XYLT1 ERBB2 ANK3 ADAM29 ZKSCAN5 DONSON CCAR2 SPTBN5 SLC38A9 ADAM7 GRID1 SERAC1 XPO5 NAPSA HACD1 INTS12 FREM2 WDR25 MINAR1 NDST3 EXOC7 NFIB XRCC1 TASOR2 MYO3B ZNF396 MAP3K13 ATAD5 ACRBP THNSL1 TLR10 MTBP CSMD2 GRID2 COL12A1 ADGRL2 PKP1 ANKRD50 REV3L ERCC4 DNAJA3 TCTN3 CLIC6 ARHGEF28 SLCO4A1 MYZAP ZNF853 FMO5 UTP6 FGD3 EXOSC10 CREB3L3 CGN PCSK5 MYO18B GNPTAB ALOX12B DIRAS3 SCN5A COL6A2 CLCA4 RNF213 ADGRE3 PHLPP2 CMYA5 THTPA SLC22A5 MYO9A MICU3 UMOD KLHL25 TMEM94 C4BPA ZUP1 HEATR1 RPLP2 FCRL4 SLC35E1 TCN1 CWF19L1 PHF3 CKMT2 ARSD RAVER2 POLR1G HECTD4 MLKL TG CDK5RAP1 PSKH2 GSDME HPDL LRP5 PIF1 SH3PXD2A TARM1 KRT35 MYBL1 KNG1 ADAM2 CDNF HSD3B7 MTFMT FNDC1 GABRA1 CYLC2 KDM8 DISP3 ITGAV CC2D2A RNF121 USP43 CENPP DLL1 ANKRD54 GLI2 ATP8B4 IFT140 FAM90A1 ZNF804A TMEM63B TSHZ2 CNTRL CDADC1 LAMB4 RPGRIP1L CHRNG PDE12 BANK1 CISD3 IL16 CCDC152 EPG5 PXT1 MALRD1 TUT4 FAM111A LRRFIP2 PRCP TDP2 MYBPC3 VWA3A MCF2L2 VWF FBXW12 HOXB1 SAG PLEKHD1 SMG5 TNFRSF19 MCM3AP EXO5 ZNF469 PIK3C2B SLC44A4 MRPL45 HMCN2 LRRN2 BOC SLC36A1 TIGD4 CR1 TAB2 CFAP45 DFFA MOV10L1 SAMD14 WDR75 MGAT2 KCNA10 MAP3K1 ETFDH MAP7 SLC5A4 HDAC5 RAG1 MROH2A ZRANB1 CALD1 DOK2 VWA5B1 CHST2 PDCD11 SIM2 TNIP1 DNAH12 FCRL3 KRT5 BRCA2 BBS12 HYAL3 PSMD7 TMEM163 PRMT5 MARS2 ARF1 KLHL28 ABI3BP CDCA2 ZNF7 WDFY4 STAC2 R3HCC1L TLL2 NPHP4 TNFRSF25 SLCO6A1 MTFR2 LAMA3 MUC5AC LRP2 RNASET2 DDC ZC3H13 PCDH10 PILRA ZNF23 SREBF1 MAP7D1 DNAH2 SCAP CCNJL TERT CARD14 LRRFIP1 CEP97 MUC15 ASAH2 CD46 HSD17B8 TCF25 DQX1 CLEC1B MYCBP2 LGALS7B FN1 ZNF165 IL20 NOL8 DMXL2 YLPM1 WHRN TEKT5 KCNQ4 EPYC BCCIP TSPYL6 ZP2 AVEN ZNF596 SPESP1 IMP3 ADAM9 SETX AKNAD1 EFCC1 GOLGB1 MDH1B DYRK1A BUB1 KIAA1671 MAP9 ATP9B DLGAP4 ZBTB9 ADAMTSL4 CAPS2 TRPV1 IL20RA ADAMTS10 CATSPERT NEK1 MX1 IGF1R PCF11 EEF1G MBD1 DMRTA1 ZSCAN9 NCAM1 NEK5 DRC5 CEACAM20 UXS1 CDK5RAP2 MAP3K2 CABP2 TANGO6 ZMYND15 TBC1D2 GAS6 FITM2 GOLM1 CUL2 ZWINT ANLN CUTA GRM2 ANKRD26 DLGAP5 ZPBP STARD4 ICA1L PTPRQ SIDT1 FAABTP CREBBP MRPL50 SLC45A2 NDUFB9 TMEM61 TRPM2 SARDH UNC79 RPGRIP1 ARHGAP29 CD247 GPR4 ANKRD44 GARIN1B TTC16 UBQLN3 PAPPA CLSPN FAM228A CELA1 FAM13C FASN PIRT PNPLA6 TBC1D2B ARHGAP31 ZNF536 BBS5 DCSTAMP OTP GLDC SNCAIP NHLRC1 EHBP1 NBEA ZNF114 COL24A1 GALT SMCR8 XPOT FREM1 TAF12 SCTR NUDT19 PCLO DMP1 AOAH USP25 COL6A5 PIK3C3 GK2 TEX26 MYBPHL NOS1 IL17RB CD22 MICAL2 NACA ZSCAN20 MYO5B RAD54L EHD1 ICE2 NYAP2 ADCY9 ARSA KRT39 VCAN GRHL1 LIPA NFIX NPHS2 CCT3 F5 ADARB1 FAM135A RTN4IP1 ZNF454 NPR2 RSPH4A PTPN23 XPNPEP3 PABPN1L PRUNE2 NYAP1 FAM53B THPO LRRC24 SCN8A MROH5 VPS9D1 ZCCHC4 SPAG17 IRF4 ETAA1 DNAH9 DNAH3 PHF12 SLC27A4 SLC22A16 KIF6 ABCA8 ITGB5 CES1 TTLL4 NFIL3 PIK3CG OTOF ADGRF5 ARMC12 MS4A14 IL24 RANBP3L ODAM OBSCN FBXO15 MYOF COG2 UNC5B HID1 CPED1 MPDZ TMED8 DCC LIPM ITSN1 GCN1 AMH CPSF4L RPL27A GCFC2 SLX4IP ORC5 AMDHD1 DAPP1 RNF144B TSHB TDRD5 LINS1 CD5L MMP15 CNTNAP2 FAM171A1 UPF3A RNF169 TTC21B FSIP2 FSCB CNTNAP4 HSF2BP FBXO11 CD300A NOD2 SEC31B NUTM1 OSGIN1 IFIT3 KLHL2 MBOAT4 ZMYM4 ZKSCAN4 WDR17 TRAF3IP2 FANCC PRDX1 ATP10B FXYD1 PUM1 CNOT4 PRSS23 SLC22A15 RNF10 TEX35 KIAA0753 PREX1 ADCY4 LIMCH1 CELSR1 GPR12 CXADR GABRB1 MLLT10 NEURL4 ZNF132 PPM1B BCAN CCNI2 PPP1R21 PARL MKI67 CD7 CIT METTL23 ZNF772 SLIT2 PRTG ANKRD16 KNL1 XRCC5 TPRA1 ITGAE IFNK ACP3 VPS13C LEKR1 ATXN1 MDN1 KCNJ2 GGT6 CCDC136 TADA3 PBXIP1 AGT FAM107B EP400 RNF175 SLCO4C1 PPP1R3C CD109 AGBL5 KRT26 UVSSA CA8 DPYD TPO PPP6R2 SPARCL1 CADPS2 PDXDC1 TCOF1 MICAL1 MERTK CDR2 CYSLTR2 IFNAR1 RBM5 ANAPC1 RAD51AP2 CDC42BPB ZMYND8 KYNU ST6GALNAC5 HYDIN PER2 HIF1A AZGP1 NEK11 ZNF106 PLD4 PARP14 PARP10 P2RY13 PRSS12 NCOA2 FMO1 DNAH14 ALG14 DARS2 TEX15 BRAF DALRD3 NCAPG MYO3A ALOX15B GPR156 DISP2 STK31 TPPP2 ZBTB3 TMEM150A PNPLA1 HOXC10 ZNF502 HDDC3 PRR35 HBS1L SCN9A TRAP1 SPATA6L APOB WDR35 GSDMC WEE2 FBXO5 CHN2 CEP44 EIF4B LCA5L ERAL1 VILL TDRD10 PECR SURF4 USP22 RTTN KPRP KRT2 SPATS2 KRT27 RBL1 SNTA1 ROBO3 HNRNPF ARHGAP33 NFS1 ZFYVE26 RRBP1 NES ABCA6 FNDC7 RAB44 AGPAT5 WDR46 IFI44L ENTREP2 NAIP TOR1A CD300C RELA STAU2 MTREX NSUN3 CERKL SNX9 DSPP SZT2 SPC24 ZNF25 DENND2B COL6A6 CRCP PDE4B TKFC RAB6A ASCC3 CFAP210 AGRP ZNF24 AHNAK2 PCDH15 SCARB1 PLCH2 ZNF438 LNP1 RALGAPA1 ARHGAP11A FGD6 HYCC1 RHOBTB1 METTL25 TRIM66 ERICH6B SERPINI1 RUBCNL PSMD12 DCST2 IL27RA SCNN1B DGKH ARL3 VAV3 ERICH3 MRPL51 BRINP2 CDHR3 ADGRA3 RDH5 EYS FMO2 PRPF6 SH3BP2 TARS3 ASS1 ADAM10 STRA6 GPNMB SETD7 NFKBIZ FAH NDUFS3 KATNIP ADAD2 KCNRG GREB1 ABCB8 LAMC1 RNASEK ZNF281 ZP1 MCC PRPF4 HIVEP2 HAP1 SLC13A3 TIMELESS SLC26A8 BAHD1 NTNG1 EFCAB3 AMHR2 PGM3 KIF1B MATR3 ANK2 ODF2 AUNIP ST8SIA2 BLTP3A ABCA4 MAP3K10 STAB2 FAM184B MYO1E VSIG10L SEMA6B FRAS1 PLEKHM2 LRRC4C PHB1 ZBBX NUMBL GJA4 MOSPD3 MAST3 PKHD1 MIA3 PPP1R26 STAM DPRX NLRC5 CFAP91 EIF6 COL3A1 GARIN5B OGDH APAF1 RAB11A MDC1 IGSF21 BCO1 ASTE1 NPAS3 COL17A1 SHISAL2A ZNF879 ADAMTS12 RIPOR2 TMEM132B CFAP251 AP1M2 KLRG2 UBAP2 GCC2 COL27A1 ELF5 COL9A2 A2ML1 TGIF2 SKOR1 NHLRC3 ACOX1 LMO7 TOGARAM1 BSN PTGR1 KRT4 CFAP46 TXNDC16 MIIP B4GALT7 CATSPER2 TOPORS KIF2B HSPG2 MORC3 PALLD B3GALT4 ADRB3 KNDC1 PILRB DVL3 HIPK1 BUD13 UTP18 JARID2 NADSYN1 TEAD3 LARP1 TGFBI SYNRG ABRAXAS2 FBXW8 PLEKHH1 CIMIP2B RINL SLC44A2 ACRV1 TMCC1 GALNTL6 FERD3L AVPR1A GEMIN5 RPSA ZNF84 TSPEAR ZNF470 UPK3A HAGH DNAH1 QRFP SLC26A7 KCNJ1 BNIP2 PRMT3 CD68 MLPH KLHDC7A UROD ZNF648 GSTM4 KRT8 BCLAF1 SPEN ZBED8 MROH7 LOXL1 EXD1 JAM2 SLC12A5 UNC5CL HELB CCNDBP1 CD300LD MBP FHIP2B CD69 KPNA2 CLCA2 ZIM2 ATP13A2 UTRN HSPBP1 HSPA1L ABCC10 TRIP4 CNTN2 ALAS1 DCTN1 SCAPER CGNL1 LAMA2 EFR3B RBPMS2 FANCA MED22 CDK18 IQCK CACNG4 B3GALNT2 PLEKHG6 CFAP57 PFN1 MEP1B CLDN7 FAM135B ARHGEF2 RCN1 NCOA3 CCDC88C NUP42 HIVEP1 NVL MGME1 PREP MXRA5 VWA3B FAT2 DSG3 SPAM1 KIF13B CNNM1 SPHKAP CMTR1 TNFRSF11A PPP1R3A MRPS35 NIN DDI2 RC3H2 ARHGEF19 HHLA1 PAQR6 IL10RA PSMD3 CCDC68 FGD2 CCP110 TMEM183A NAA25 PTPRC ADGRG7 CDT1 PRDM5 RAPGEF5 NHSL1 ZNF404 DLG5 RNF6 APC SH3TC2 GUCY1A1 SLC2A9 SBDS TTC21A SPATA21 PMEL ZBTB49 OMA1 ASPSCR1 PCNA POMGNT1 PIGG STMND1 PKD2L1 CENPF STARD9 CTNND2 WNT3A RREB1 PIGR TTN TMEM225 PIDD1 TRPV5 ELK4 ATXN1L WDR73 MTNR1A TMC8 PTPN20 TYRP1 C1QTNF2 TMC5 CUZD1 SLC4A8 DGKK DDX42 AHNAK USP14 MEGF6 ESF1 SUCO GAB2 PRICKLE2 QTGAL ERMP1 TLK2 APMAP LRIG2 LIG1 ACBD3 CLPTM1L OTOP1 AIRE PON2 OTOA POGZ CLCN7 THSD7B MRPS24 PKD1L2 FRRS1L PLXNB2 DCHS2 MTR NCF2 TIFA NPL DRC11 DSC3 PRSS55 PSME2 DLL4 TRAF3 BEND5 TRPV3 PAK6 HOOK2 URI1 TMPRSS7 CST8 SERPINA1 NUP153 TNPO2 TFEB NEUROD6 ZNF541 RRP1B DEPDC4 PLXND1 LMNTD2 TXN2 ALDH4A1 GAPVD1 STARD3NL NF2 ENTPD3 ECM2 MKS1 KLRG1 TAPBPL KIF16B NKAPL ZNF445 ZNF608 ADAMTSL3 SORT1 NDUFA12 OBI1 BMPER PACC1 TEFM BAX ZGRF1 ZNF613 TTC19 DRAXIN HIP1R EPHA1 CEP170 LYAR REC8 DUOX2 CBLB GLT1D1 NOTCH3 RRM1 FBXO34 FAT4 CD151 GALNT5 EDEM2 METTL18 USP19 RALGAPB MYO15A KIFC1 AKAP4 ACAD10 PPP1R3B BRD2 MFSD8 FREM3 FAM131B ABCC8 RPTN KCNN1 ZNF782 DGKQ DHX40 CHRNB3 LTBP4 NLRP6 GPATCH1 PRSS22 DCBLD2 CDH10 LRTM3 UBE2U SERPINA9 PCSK1 ANO2 GFRAL MSH3 HDLBP ARID4B SPINT2 CPEB4 SYNE2 SALL1 PLD1 DCAF11 NR2F1 PARP2 TATDN2 SYT8 RNF130 FAM161B LNX1 EPHB1 PDE9A DNAJB6 AMPH IL17B AIMP2 RXFP3 FERMT1 TENM3 PLCE1 OPN4 GTF2A1L SCD5 RAB11FIP1 IL7R PCNT PTGFRN ZNF862 CTNNB1 TOGARAM2 CCDC73 GNA12 VPS26A AKAP1 CEP68 SERPINA5 INO80D ZNF322 IDE IL22RA2 ISG20L2 BSND EGLN2 TBC1D24 NBN FAM3B USP48 BAIAP2L1 TRPM6 KDM5B PRSS50 REV1 FCHO2 DR1 SEZ6L2 C1QB YWHAH DNAAF3 BOD1L1 PCDHB2 HHIPL2 COL4A4 UMODL1 SLFNL1 OC90 PHLDB1 ZNF692 MTAP PM20D1 RUSC2 ZMIZ2 CHAF1A DCHS1 AFG3L2 NEK9 FSIP1 ZBTB37 DELE1 LAMA4 GGPS1 SDR42E1 CC2D1B CAPN5 RBM26 TBX20 VLDLR JAK2 EWSR1 GRWD1 TMEM72 TESK2 ACOD1 ZNF512B

Column: 2430846.f1.xlsx-Table_S1-Unnamed_2
Genes (1522): DDN NYX GRK6 ZNF407 TAC3 ADGRV1 BCL9L RBM23 DLGAP1 CACNA1C MAP7D1 KRT84 TBC1D16 IL17RD PRRC2A TEP1 HSPH1 MAMSTR RBSN TAAR9 FER1L5 NUDT4 ZNF397 SHE DNAJA3 BAIAP2 WDR7 CTDP1 ASIC3 CD83 MYO7A AGAP2 PIK3R5 ANKRD27 PFKL TRIP6 ANO8 COPG1 NAF1 PASK RABL6 CEP68 CEACAM20 NKPD1 NCAPH GPR37L1 SLC22A23 DLG1 ZNF697 WAS APLF CARMIL1 EXD3 FCAMR ADGRB1 EPC1 LRCOL1 MYPOP TXK CH25H FBXO41 LRRTM1 VPS9D1 AIRE TYW3 NPFFR1 SYNE1 PTCHD4 SLC52A3 SLC15A2 ACACB SLC75A1 PPP6R1 SACK1H CEACAM18 FAT3 TTC12 ADAMTS3 ESS2 ESPNL ACAP3 ATOH1 ID1 DIDO1 TIGD5 AGBL3 TTC27 PHKB LDLRAD2 NAV1 COQ7 POC5 SFRP1 VHL ARHGAP32 CHD3 MTNR1A ERICH6B CEP97 LAMC3 CAMTA1 PSPN PLEC EMILIN2 GRIN1 TICAM1 FMO2 CEBPB FIP1L1 RGL1 PTCHD3 DCTN1 CDH23 MANSC4 VPS13C C4BPB TAF1 RP1L1 TMEM121 UHRF1 TBCE ADAT2 ZNF398 TEX19 SLC67A1 KCNH1 ARHGAP44 ARHGAP45 CWH43 DISP3 ZFHX4 PPP1R16B PKHD1 ZMYM3 ZNF469 ATIC AZI2 RDH11 ACOT4 KIF13B PGAM2 UBALD1 GRK1 PLPP7 POLRMT EYS NOD2 NR2E1 ARAF BRAT1 COQ9 RNF213 CCR4 NPBWR1 NAGS MAP4K4 LRP3 CFAP54 HOXA5 BTBD8 GOT2 BCL2L13 MIA2 DTYMK SLC25A46 GGACT FAM20C MSLN SLC8B1 NIBAN1 MRM1 ADAMTSL4 MIDEAS ZFP36L2 RIBC2 CLEC5A CFI LIMCH1 STAU2 AP5B1 NFATC2IP NELFB TSC22D1 ADAP1 KANK1 MAPK15 NXPE3 ZBTB11 GNA11 MYCBP MRPL20 PLCD3 YARS2 SLCO6A1 LAMA5 SEC23B IL6R SLC29A1 ASPSCR1 WDFY4 TNNI3 TUBGCP6 GPR137B GJC2 FEZF1 CLDN5 GRB10 LMNB2 ITGB2 PILRA SETD1A KIFC2 SUN3 TTBK1 AHNAK PARVG SLC6A13 CDH4 SCAMP5 ADRA2A SHROOM3 AXIN2 PSMD8 HSPD1 MKI67 PKDCC EPYC CSTF2T TBX4 SH3BP5L NPAS2 PURA WDR4 SNAP23 SLC18A1 BTBD19 ZNF142 ZBTB17 GRIN2B HGD CACNB1 CNKSR3 EPS8L1 EXOC3L1 RBM19 GCLC LOXHD1 SGMS1 RTTN SYTL3 AFG2A EVC2 RTKN2 SMARCA4 NCLN TRIM65 PKDREJ FHDC1 MALSU1 TGM2 HLX MRI1 BCL11A CREBRF PRUNE2 ANKLE1 ONECUT3 HSD11B1L SIGIRR ABCA2 MZF1 GDAP1L1 PITX3 TXNDC2 CNTNAP2 TAAR1 HCFC2 ZNF470 DPP7 CDR2L SPDL1 UBQLN4 CCDC124 ITFG2 GUCY2D PODNL1 ITPR3 EGFLAM KLHL14 EDNRB PHACTR3 MRTFB MOGAT1 NCOA6 FAM178B ANKRD11 TM7SF3 ZBTB49 NRL ABCC6 TAPBPL KRT86 PITPNM2 CCNP JPH2 GRAMD4 DKK3 ZFHX2 POLQ EFCAB6 GPATCH8 TRPM5 SCNN1B NID2 PPP1R13B ALX4 PAK4 SPIRE2 AKAP8L GDF5 ZNF236 WDTC1 LAMP1 PITRM1 GSG1 ADAMTS15 EPHB4 ADCY8 MTMR10 LRFN3 ZNF835 KMT2B RPL10 ATP6V1G1 SLIT1 UBE2S LMNB1 ARHGEF28 SERPINA3 TRPV6 CLIP2 APBA3 NNMT LGR5 CATSPERG BAHCC1 C5AR2 SF1 PLEKHF1 EN1 KDM2B TERF2 TOP3A SH3TC1 SYT13 MPDZ CREG1 CXXC5 MAP10 ZNF30 ZNF319 STBD1 BRD1 CAMKK2 ARAP2 GPR32 RSRP1 TRMT10C SF3A2 CDX2 LPAR5 ANKMY1 RPUSD2 HRH3 MYT1L PROZ KIF1A GLI3 TMPRSS9 MRPL9 MTTP LRRC61 COL18A1 CAPN8 RYR2 CERK JRK NEUROG2 DCP1B ARVCF UTRN NLRP1 SLC45A1 TEAD3 TMEM43 TTC34 ZNF853 DUSP4 TBX2 AEBP1 DENND1C SH2D2A CIITA CREB3L2 SOCS1 WNT3A ANTKMT GLI2 GSC SHANK2 XPO4 L1CAM DAGLA NSUN6 LTBP2 LYST CTBP1 ROS1 PDE7B TRIM35 TSTD1 TMEM127 GPR6 NAPRT NRROS NUDT8 SLC4A3 ADAT3 ANO7 AXDND1 DSPP TAL1 FOXF1 SDCBP RPL29 CYFIP1 LMTK1 DUSP2 DNAJC3 RTL1 MYL1 OTOF SLC16A11 JMY IGFBP7 RGS3 TBC1D17 PAXIP1 TNXB CDKL5 DUSP23 EFNB3 TWIST2 NT5DC2 TULP1 ADCK1 SH3BGRL2 ADAM9 SLC8A2 KCNJ14 SNX29 TMEM26 LARGE1 MON2 TOM1 MYH7B IGF1R GYG1 EPHB6 CSF3R TPST2 PRR12 TH BBS9 CEBPE SIK1 MANBA DAAM1 COL1A1 PAX1 CCDC43 KCNQ2 MTCL1 SLC38A10 PPP1R9A ECT2L KLHL40 NOM1 SELPLG ATG5 AMH LONRF2 ACOX3 HSBP1L1 TEKT5 MKLN1 SP9 NOTO PRF1 RARS1 CHGA MLNR CRADD DAAM2 NAB2 SLC39A8 TEKT3 CEP104 ANHX MYLK3 NAGPA SACK1E MINK1 ITPRID2 PSD3 OBSL1 CECR2 GAL3ST2 ARID3A SMAP1 MICALL1 TMEM270 DYRK1A SLCO4A1 U2AF1 SRRM5 ANKRD26 R3HDM4 RTP5 BHMT2 HMX3 RSRC2 CHRM3 APMAP AVPR1B CNTNAP5 KLF1 DMRT1 RMDN1 TLR8 IGF2R ALG12 OBSCN DIAPH1 HGSNAT KREMEN2 SMUG1 EPN1 CD38 ZCCHC14 ROBO3 MYO1F DMAP1 POLM DNAJC21 FGD1 PRDM10 PTPRZ1 CABIN1 PYCR3 RASAL3 IGSF9B RILPL1 ZNF517 BARHL1 MXD3 FSCB COL13A1 ARHGAP4 NDOR1 FLCN FAM90A1 CDCA4 GATA5 ASAH2 CTBP2 SYCE3 HIPK2 SGSH NCAPD2 SEC14L1 WNK2 DOCK7 EIF1 CLEC11A TRIM58 ADAMTS7 NEMP1 ADAMDEC1 SLC19A1 MACF1 WDR33 PRIM1 SCRIB SIX3 HADH RPIA GGT1 MDGA2 EVX1 PIF1 SERTAD2 JUP POU4F2 DPP9 PIGH GOLGA3 MYCBP2 FBN1 COL4A2 TBC1D22A NHLH1 THTPA RUSC1 PCLO COL22A1 WIZ ABCG1 SLC38A12 EXOC8 SHISA2 PDIA5 FCHO1 TFPI RSPH4A TBC1D8 PTRH1 MGAT5B RB1CC1 MROH2A SMCO2 PIGZ DLK1 CSMD1 CTTNBP2 CASR CFAP46 IL27RA DHX37 ZNF358 FIGNL1 ITPRIP ECHDC2 KIF20B PRPF38B SKOR1 TIMP4 ARHGAP23 SPTBN4 TNS3 CCDC172 AQP3 PGAP2 ALKBH7 MRPL39 FNBP1 FAT2 CDH15 CDH5 ST18 NHS ZC3HAV1 RNF19B QRICH2 IRS1 LBX1 MMP15 NARF GALNTL6 ABCD1 FSCN2 GGN MRPS5 DRD5 CACNA1A ACSL6 HNRNPUL2 TMEM39A SLC9B2 SPEG SOX30 FADS3 FMN2 FCHSD1 MEF2A TMEM132D ZNF385B PSD2 TGFBR3L PDX1 RPTOR MAU2 ENTREP2 BRDT ENPP5 NACAD DST OTUD6A ARHGEF18 STK31 ADAM10 NFRKB SAPCD2 TESC E2F7 DNAJC5B IL17C ZFHX3 TEX22 DNAH9 TTLL12 PPP1R12C ZCCHC4 GINM1 FRMD4B SLC27A1 CPNE8 TBC1D10B COL12A1 DBH MFHAS1 TECR PFN1 MON1B TMEM63C THBD XYLT2 TP53RK GSTK1 IL10RB ABHD10 CRLF1 LGI4 COPS3 RBM45 RSF1 ERICH2 CTR9 ZNF316 VAV2 PGLS CCDC6 STAC2 AKAP11 MEGF11 PIP NDST1 FOXJ2 MBTD1 ANXA13 CMTM6 DUSP21 DLL1 FUT7 GHRH HPD URB1 NOS1 USP20 PRG4 CCDC120 PTPN11 RD3 KIF26A CLIC5 DCBLD1 SLC34A2 BAG4 C4BPA MTNR1B POGLUT2 TGM6 IRF8 GPR151 LIPE FAM186A TRIM55 CCDC169 OTX1 PKD1 LRRC24 CLPSL2 SOX4 STX6 PPP1R35 LRIT1 ZNF32 EIF4ENIF1 FBXO28 PAPLN ARK2C POGLUT3 SLIRP THBS2 MEF2D SAMD11 RAD54B LTBR NOBOX PCDHA12 PTDSS1 CCKAR GLP2R PRKCZ ADA2 SNX19 CDCA2 MMD2 FAM193A TPK1 ITPKB PAPOLB MC5R ANO9 LMAN2 VPS51 SFRP5 BARX2 FREM3 SVIL MEGF6 LRRTM4 ZBTB12 CD79A TTLL7 DLGAP3 SLC12A7 TONSL EFCAB12 NACA ETAA1 VWA8 INTS13 SHROOM2 ZP4 CCDC88B NICN1 GRIN3B APBA2 PLCH2 LRRC1 SLC25A1 MRPL14 HERPUD2 ZBTB10 WAPL PRKG1 PBK TLX2 DDX54 PRR3 PCNX2 F2RL3 RRS1 PPIF MKRN1 NELFA ABCA13 RFX1 ATAD2 PTPRS ADRB3 WEE2 RBM33 TPRG1 BST2 TIAM2 ANO6 REPIN1 INTS1 NOB1 PRXL2A SLCO2A1 BCAS3 ZNF300 TBCB CASKIN1 SNAPC4 SEMA3F CRB1 DDX20 TMEM132E SPICE1 VPS37B MAP4K1 IL17RC FUOM MRPS9 DMRTA2 GFUS MAMLD1 RPAP2 SBF2 GPLD1 FNDC3B ATXN1 ESRP2 MS4A14 BIRC3 EHBP1L1 SHANK1 ZNF425 SKI UNC13C RPGR REXO1 MICAL2 LAMTOR4 TERF2IP GRK7 SOX12 RESF1 ARHGEF10 KLHDC1 DEPTOR USH2A TNRC18 SGCZ NR5A2 MEGF10 ACTC1 SH2D4B IL17REL RTBDN TNNT3 ARMC3 NTRK1 JPH1 ENGASE SPAM1 MYOM1 ESR1 SRSF11 TUBGCP4 MOB3A RTL4 COBL TOX BIRC7 AUTS2 CEP170B IL4I1 ALKBH1 MEGF8 EP400 ERO1B TRIM10 IL31RA CACNG6 FKTN CHD1L ZNF366 KLC3 CCDC180 KIAA0408 PSMD11 KIAA1549 HOXC12 EXOC3L4 BHLHE23 SCNN1A ZC3H4 ELFN1 MARVELD3 DAPK1 KIF26B METTL25 GPR143 STMND1 HTR5A PANK4 INPP5J CCNL1 KAT6A CX3CL1 GLIPR1L2 DTNBP1 MUSK MAP4 DLGAP2 TCF25 ISL1 GARIN5B NOP53 FLT1 HIVEP3 REV1 SDCBP2 MAST1 EEF1A2 MYO1A MTMR4 LRTM3 WASF3 SCNN1D ZNF484 ZNF777 THOC6 SIPA1L3 DLL3 CREB3L1 SLC35A2 FGFR3 NUBP1 MARK4 TUT4 SULF1 ADAMTS2 NAT9 HOXC11 PPP1R7 MYO16 ERICH3 RAD23A SULT4A1 PER2 GARIN4 CLDN22 GPX6 DDX10 GPRIN1 ANGPTL6 BRSK2 RBM10 ISM2 ATRIP ABCF1 PLEKHG6 EPN3 GPT2 NLRP9 ZFP57 HID1 BCR AFDN SCAND1 ZNF692 POU5F1 HMGXB3 TMEM120B CEP192 NEIL3 NFKBIL1 ADCK2 APCDD1L PTBP1 ARHGAP31 INPP5E SMO ESYT3 CSPG5 RAB19 LMTK3 MORN3 CRELD2 OSBPL2 SLC27A2 CCDC9 HK3 FASN JAG2 PCNT CPSF1 MAP7D3 LZTS2 CLDN23 HES3 HECA TCFL5 FBXW12 RIN2 TP73 MYRF B4GALNT2 LIG3 ZNF496 VTI1B SOX21 EPG5 CFAP73 FOXM1 VENTX PPP1R1B CLDN14 NUFIP2 KCTD18 DHRSX MMEL1 MED13 NRGN TMEM131L NYAP1 TAL2 MXRA7 MYLK2 SLC45A4 NOP14 MGAM IRAG1 PAIP2 TCEAL4 MROH2B SLC6A18 CPEB3 PAQR6 WWTR1 MORC2 KIAA1755 KLK9 FITM2 NLRC3 CARD6 PPP1R15A RBM24 CALD1 CCDC150 MMP25 EFCC1 SEMA4G GFER KLHL38 P4HA2 RIN3 PYM1 PNPLA5 ZFAT TMEM278 MYO6 ABCC11 TNC SMTNL1 ADARB1 GTF2H5 KCNT1 SARS2 SIX4 SMPD4 HSF2 WDR20 SLIT2 RRAGA TOMM70 ETNPPL KLF14 MTFR1 IRX3 PRIM2 MAD1L1 SIPA1 TMEM132C MRPL44 DGKB LAMA2 SLC9A5 ABHD17A RRP1B ASPM SNTG2 AGTRAP B3GNT6 NOP2 GATC TM7SF2 LRWD1 CFAP61 SLC6A8 CACNA1I MAP3K11 RNF212B ESPN SNED1 NOTCH1 LRRC37A SPTLC2 PRR33 PI4K2B ZNF215 SYCP2L SEH1L SBNO2 EPPK1 DOK7 COL15A1 CTCFL TTLL5 ACTRT3 CD248 BIN3 EPHA1 TMIGD2 SETD1B BRIP1 RGS20 DUSP15 TTLL10 AFAP1 CEP131 PCDH8 MICAL3 KATNIP PIGX DENND11 NAP1L3 FGFBP1 ANGPT4 RPP40 ZNF792 ZNF438 FBXL6 SLC41A3 KNDC1 KIF14 LATS2 OS9 HECW2 FAM81B MYADML2 CAMLG CALHM6 EEF1D DNAH14 DOLPP1 CNTN5 BHLHA9 HCFC1R1 ACOT6 TMEM143 YWHAH TAFA5 TSHZ1 HDLBP NKD1 MBTPS2 CASP6 SLC47A2 SYNDIG1 ARHGAP33 SIX2 B3GAT1 ARHGEF5 NSMCE3 GRID2IP FZD2 STAP2 KCNG4 IFNGR1 MBD1 RNF225 ZBED4 RERE MED16 CHADL LRCH4 RGS9BP MLLT6 SLC7A13 FRAS1 FBRSL1 FAM114A1 CARS2 CST8 PRDM16 UBAP1L EREG JPH3 TMX3 SDE2 ADO RAB11FIP5 ITGA4 DOT1L HDGFL1 TENM3 FAM171A2 DUSP1 BFSP1 PARVB ANKDD1B POLR1A GZF1 CD55 TBC1D31 STON2 KCP CCR10 IGDCC4 ATP6V0D2 TRIM8 FGD3 ARHGEF19 DNAAF11 KEL BAZ2A STK25 CDC25B TARBP1 HIVEP1 SEC16A AHNAK2 CCK C3 SLC30A1 ULK1 ADAM33 RFXAP DDX51 PPP1R37 TPR ZC2HC1A G0S2 STARD9 FUCA2 PBX1 ATG16L2 MAN2B2 FXYD5 SGPP2 GIGYF1 ATP9B ADGRA2 ATPSCKMT RIC3 DTX4 BNIP3L ASAP2 TOLLIP ABCB8 NXPH4 PIEZO1 HERC1 ZBTB21 ATP6V1B1 TSPOAP1 CENPF PTPN18 CD93 AMER3 SEMA4D UCN UBN2 RUNDC3A PRRC2B RGSL1 PON2 NRAP SRRM4 BEST2 SH3BP1 TMEM63A WNT5A GIT2 HIP1R TMEM125 SEC14L3 OPRD1 SBSPON DBN1 GRIN2A ZBTB7C LYPD3 PACS2 SLC30A7 BRSK1 GNPAT GPR156 SPRTN GPR31 CACNA1H VIPR2 LFNG CACNA1D DTX3L TG WWC3 ZMAT5 STAB2 RNF144A MMS19 PARD6G HMCN1 MAPK8IP2 SUV39H2 ATG9B DNAH7 NAT14 EGR2 PML COL2A1 NUP210 DLX5 ARHGEF16 SHISA7 ERF JCAD LOXL4 USP42 ALG13 RIPK4 SHC1 KL MICALL2 PLIN5 ACAD11 MKS1 NMUR1 RPS6KL1 USP18 SRC ADM FLT4 TTN FOXC2 SOD3 NPNT TNFRSF13B SCAP SLC23A3 FBXO6 FGD4 VWF ASMT MUC5AC GPR26 TRIB3 ARID4B FUS ZNF615 SLC35E4 TNFRSF6B LYPLA2 FER1L6 SUPT6H DUSP7 WDR1 URAD ITPR2 PHLPP1 SH3BP5 CCDC166 HSD17B8 SLC35D3 KRT77 NTN1 ZNF488 AHCTF1 MIDN SERPINB2 FAM167A ABCC4 TBR1 ZSCAN2 HS3ST1 EDAR RUNX1T1 ADCY4 MDN1 PRPF40A PADI1 SLC5A10 YTHDC2 OCA2 EHD1 CSMD3 CLCN1 SAXO1 SHCBP1 CDYL KRABD3 KSR2 MAML3 SH3RF3 CDC42EP4 SH3RF1 HHIPL2 ZBED1 ARHGAP10 ASIC2 NSRP1 FBN2 ILDR1 LHX2 ALMS1 DNPEP H6PD TRIM14 FTCD PRSS33 ISCU POMK SHOX2 ADRA1D RCN3 WDR64 IMPG1 ABCC12 MYO15A FAM131B CAMSAP3 LRFN4 EPHA5 TEAD4 VAV1 ABHD16B RELB GJB3 CRX APOB CCDC185 MS4A15 CBY2 CSGALNACT1 AGT RNF112 ASCL3 LAMA1 FNDC9 SVOPL TOMM40 HMGCS2 PCDHAC2 DESI1 NKAIN2

Column: 2430846.f1.xlsx-Table_S1-Unnamed_3
Genes (199): MRPL37 WAPL SRGAP1 ZMYND15 ALG12 SPICE1 FGG ZNF280B MRPS28 DHX36 TTN MARCKSL1 ZFP57 LAMB3 NLRP1 HACL1 CCDC14 ZNF544 ZNF518B CAPN5 SNX1 COL4A4 SUN3 USP31 COL22A1 C2CD2 ENTPD3 ABI2 CNTNAP5 NGLY1 VPS4B KIAA2012 CCDC81 SYNE2 KEL DHRSX GRN EFHB SACS NEFH TUBD1 GLIS1 SPINK5 ZNHIT6 AXDND1 CD22 SLC27A5 CDCP1 CRACDL MCOLN3 RTN4 CYSLTR2 APBB3 UIMC1 LYST PCBP4 LPAR3 GANC ZNRF4 DEUP1 OTOF TEKT3 PKDCC TMT1B DELE1 TRIM38 HMCN2 IMPG1 WDPCP CD300C UTP20 TLR2 PKD1L2 CEP128 NCKAP5 SACK1E HHIPL2 DNMBP SOAT1 MRGPRF KIAA1217 URB2 DDX31 CD300A LRIT2 SCAMP2 CORIN CCDC150 ATP5MC2 POLQ CEP350 SPACA1 AREL1 IL3RA TRIM40 CDH13 EEA1 RNF6 GASK1B CD200R1 STK36 PJA2 MOCOS ZDHHC21 CTLA4 FER1L5 CECR2 LRRK2 AQP6 SFTA2 PLEKHS1 GIMAP6 TMTC4 COL15A1 CCHCR1 ZNF497 SPATA6 FSD2 METTL16 SLC15A5 RYR2 GPATCH8 NCR2 KNL1 ZKSCAN4 DDX21 NDC1 TGM5 FAT4 SEC16B METTL13 VWDE MICA AVPR1B HK3 TEX35 TOR1AIP2 CTSD SYTL2 N4BP1 TRIM6 KRT84 WWOX ABCA13 NPHS2 PTPRQ PPP1R12A ANK1 TOR1AIP1 INTS2 GPX8 C3AR1 MPZL3 RBM34 NWD1 SLC38A9 CSRNP2 AVPR1A HELZ2 LYAR FBXO39 DDX55 PDE4C STOML1 CLNK CEP152 MAD2L1BP TIE1 NIPAL1 MMP1 SLC36A4 CYFIP1 ZNF132 ITGAL CRHR2 TMEM132A MYH9 HTR1A PLIN4 FLG2 ARHGEF16 CCL24 HRNR TOR3A ICAM2 MON1B ANKRD55 VPS33A TNS3 CNGA1 ZSCAN23 FAT2 SRGAP2 PLCL2 VMP1 ZNF8 SART3 DHX16 KLK9
